Paper: PMC5748629
Source: Rummagene, which extracts columns of genes from supplementary tables. Genes are given as human symbols even where the study used another organism, and not in the table's order.

Column: jpm-07-00017.nxml--Gene
Caption: of these agents could be informed by pharmacogenomic tests in accordance with clinical guidelines (**Table 1**)  Study drugs and pharmacogenomic testsKRASHER2BRAFEGFRALKPhiladelphia chromosomec-Kit proteinPDGFRCD20
Genes (6): ERBB2, PDGFRB, ALK, KRAS, BRAF, EGFR
